Gene lists read by software from the paper's tables and supplementary files (Rummagene). Names were converted to human gene symbols, whatever the organism studied; row order is not kept.

Genes (6): USP1, USP21, USP22, USP3, USP8, USP9X
Column: biomedicines-13-02586.nxml-Table_1-USP_FamilyGene

Paper: PMC12650666
